Paper: PMC6371468
Source: Rummagene, which extracts columns of genes from supplementary tables. Genes are given as human symbols even where the study used another organism, and not in the table's order.

Column: 12986_2019_Article_336.nxml--Gene
Caption: (Applied Biosystems, Foster City, CA, USA). Primers for different genes are described in Table **1**  Nucleotide sequences of primers designed for quantitative PCR analysisPPARγFASFSP27Perilipin1ATGLCGI-58HSLLPLβ-actin
Genes (5): LPL, FAS, PNPLA2, CIDEC, LIPE
